Paper: PMC7191129
Gene lists read by software from the paper's tables and supplementary files (Rummagene). Names were converted to human gene symbols, whatever the organism studied; row order is not kept.

Column: main.nxml--Gene
Caption: method was used to calculate the results. Primers used in qPCR are presented in **Table 1**  Primers Used in qPCRACTA2POSTNCTGFCOL1A1CDKN1AITGB3DUSP1DUSP5DUSP6DUSP7DUSP8DUSP14DUSP16MAPK1418S
Genes (14): ACTA2, CCN2, CDKN1A, COL1A1, DUSP1, DUSP14, DUSP16, DUSP5, DUSP6, DUSP7, DUSP8, ITGB3, MAPK14, POSTN

Column: mmc2.xlsx-Sheet1-Unnamed_1
Caption: of 353 transcripts in TGF-β1-treated cells, 131 of which were downregulated and 222 upregulated (**Table S1**)  Table S1. RNA Sequencing Analysis of Differentially Expressed (DE) Genes after antimiR-1468-3p Administration in TGF-β1-Treated Cells
Genes (341): ADAMTSL2, ADGRD1, ADGRG1, AKNA, ALPK2, ANK2, ANKLE1, ANLN, AREG, ARHGEF26, ARL4D, ARRDC4, ARSI, ASF1B, ASNS, ASPN, ASS1, ATP10A, ATP1B1, ATP6V1C2, ATXN7L2, AURKB, BIRC5, BLM, BRCA1, BRCA2, BRIP1, CBX8, CCNA2, CCNE2, CCPG1, CDC20, CDC25A, CDC45, CDC6, CDCA3, CDCA5, CDCA7, CDCP1, CDK1, CDKN1B, CDKN2B, CDT1, CECR2, CENPI, CENPM, CENPU, CENPW, CEP152, CEP19, CEP55, CGNL1, CHAC1, CHAF1A, CHAF1B, CHRNA5, CHRNE, CHTF18, CKAP2L, CKS1B, CKS2, CLEC2D, CLK1, CLK4, CLSPN, CMKLR2, COL21A1, CORO6, COXFA4L2, CPAP, CSDC2, CSRP2, CXCL1, CXCL8, CYP39A1, DCTPP1, DDIT3, DDIT4, DENND2D, DEPDC1B, DNA2, DNMT1, DSN1, DTL, DTYMK, DUSP6, E2F1, E2F2, EDIL3, EDN1, EGR1, EGR3, EME1, ENO3, ERCC6L, ESCO2, EXO1, FAM111B, FANCA, FANCD2, FANCE, FANCG, FANCI, FBXL6, FEM1C, FEN1, FGF11, FGF2, FIRRM, FOS, FOSB, FOXM1, FUT1, GDF15, GDF6, GINS1, GINS2, GINS3, GINS4, GLI1, GMPPB, GPR39, GPR68, GRAMD1B, GRPEL2, GZF1, HELLS, HMMR, HROB, HSPE1, IER2, IER3, IER5L, IFITM10, IGFLR1, IGSF10, IMPA2, INCENP, INHBA, INHBE, INSC, IQGAP3, ITGA11, ITGB3BP, JUN, KDM7A, KHK, KIF15, KIF23, KIF24, KIFC1, KLHL11, KLHL28, KLHL35, LIG1, LRIG2, LRIG3, LRR1, LRRC45, LURAP1L, LYPD6, MAMSTR, MAP2, MAP3K7CL, MASTL, MCM10, MCM2, MCM3, MCM4, MCM5, MCM7, METTL1, MFAP5, MFSD2A, MIIP, MKI67, MMP1, MMP13, MNS1, MT2A, MTFP1, MTSS1, MXD3, MYBL2, MYEOV, MYO18B, NAALAD2, NCAPD3, NCAPH, NDC1, NETO2, NFKBIZ, NIBAN1, NMNAT3, NRG1, NRGN, OAS2, OGT, OIP5, OPCML, OPLAH, ORC1, ORC6, P2RX1, PALD1, PAQR4, PASK, PBK, PCK2, PCNA, PDIK1L, PDK3, PEX12, PFAS, PKMYT1, PKN3, PLK4, POC1A, POLA2, POLD1, POLE, POLE2, POLG2, POLQ, POU2F1, PPP1R3C, PPP2R3B, PRADC1, PRIM1, PROC, PSAT1, PTGS2, RAD51, RAD54L, RANGAP1, RBL1, RBP1, RECQL4, RFC2, RFC5, RMI2, RNASEH2A, RPL39L, RPS26, RPS6KA1, RRM2, RUNX1T1, SAPCD2, SCRG1, SDC1, SDF2L1, SEMA6B, SFXN2, SHCBP1, SHMT1, SKA3, SLC16A4, SLC19A1, SLC25A10, SLC25A29, SLC2A12, SLC37A2, SLC37A4, SLC43A3, SLC5A6, SLFN13, SPAG5, SPC24, SPC25, SPIRE2, SRSF5, STC2, STIL, STK38L, SUV39H1, TACC3, TAF5, TCF19, TENT5A, THAP6, THEM6, TICRR, TIMELESS, TM6SF1, TMTC2, TNFRSF11A, TONSL, TRIB3, TRIP13, TRPS1, TSC22D3, TTK, TXNIP, TYMS, UBE2C, UBE2S, UBE2T, ULBP1, UNC13D, UNC5B, VLDLR, VRK1, WDR62, XRCC3, ZBTB14, ZC3H12A, ZEB1, ZFP14, ZFP30, ZKSCAN4, ZKSCAN8, ZNF10, ZNF121, ZNF132, ZNF189, ZNF19, ZNF2, ZNF224, ZNF225, ZNF273, ZNF280B, ZNF30, ZNF304, ZNF419, ZNF423, ZNF439, ZNF440, ZNF441, ZNF443, ZNF484, ZNF501, ZNF554, ZNF555, ZNF627, ZNF692, ZNF708, ZNF77, ZNF816, ZSCAN5A, ZSCAN9, ZWINT

Column: mmc4.xlsx-Sheet1-Unnamed_1
Caption: RNA-seq data, we further examined the data on TGF-β/SMAD, MAPK, phosphorylation, and fibrosis-related genes (**Table S3**)  Table S3. Analysis for miR-1468-3p Regulation of Fibrotic and Fibrosis-Related Signaling Genes
Genes (219): ACTA2, ACVR1, ACVR1B, ACVR1C, ACVR2A, ACVR2B, ACVRL1, CCN2, CDK1, CDK10, CDK11A, CDK11B, CDK12, CDK13, CDK14, CDK15, CDK16, CDK17, CDK18, CDK19, CDK2, CDK20, CDK3, CDK4, CDK5, CDK6, CDK7, CDK8, CDK9, CDKN1A, CDKN1B, CDKN1C, CDKN2A, CDKN2B, CDKN2C, CDKN2D, CDKN3, COL10A1, COL11A1, COL11A2, COL12A1, COL13A1, COL14A1, COL15A1, COL16A1, COL17A1, COL18A1, COL19A1, COL1A1, COL1A2, COL20A1, COL21A1, COL22A1, COL23A1, COL24A1, COL25A1, COL26A1, COL27A1, COL28A1, COL2A1, COL3A1, COL4A1, COL4A2, COL4A3, COL4A4, COL4A5, COL4A6, COL5A1, COL5A2, COL5A3, COL6A1, COL6A2, COL6A3, COL6A5, COL6A6, COL7A1, COL8A1, COL8A2, COL9A1, COL9A2, COL9A3, DUSP1, DUSP10, DUSP11, DUSP12, DUSP14, DUSP15, DUSP16, DUSP18, DUSP19, DUSP2, DUSP21, DUSP22, DUSP23, DUSP26, DUSP28, DUSP3, DUSP4, DUSP5, DUSP6, DUSP7, DUSP8, DUSP9, FN1, ID1, ITGA1, ITGA10, ITGA11, ITGA2, ITGA2B, ITGA3, ITGA4, ITGA5, ITGA6, ITGA7, ITGA8, ITGA9, ITGAD, ITGAE, ITGAL, ITGAM, ITGAV, ITGAX, ITGB1, ITGB2, ITGB3, ITGB4, ITGB5, ITGB6, ITGB7, ITGB8, MAP2K1, MAP2K2, MAP2K3, MAP2K4, MAP2K5, MAP2K6, MAP2K7, MAP3K1, MAP3K10, MAP3K11, MAP3K12, MAP3K13, MAP3K14, MAP3K15, MAP3K19, MAP3K2, MAP3K3, MAP3K4, MAP3K5, MAP3K6, MAP3K7, MAP3K8, MAP3K9, MAP4K1, MAP4K2, MAP4K3, MAP4K4, MAP4K5, MAPK1, MAPK10, MAPK11, MAPK12, MAPK13, MAPK14, MAPK15, MAPK3, MAPK4, MAPK6, MAPK7, MAPK8, MAPK8IP3, MAPK9, MAPKAP1, MAPKAPK2, MAPKAPK3, MAPKAPK5, MMP1, MMP10, MMP11, MMP12, MMP13, MMP14, MMP15, MMP16, MMP17, MMP19, MMP2, MMP20, MMP21, MMP23B, MMP24, MMP25, MMP26, MMP27, MMP28, MMP3, MMP7, MMP8, MMP9, SMAD1, SMAD2, SMAD3, SMAD4, SMAD5, SMAD6, SMAD7, SMAD9, TGFB1, TGFB2, TGFB3, TGFBI, TGFBR1, TGFBR2, TGFBR3, TIMP1, TIMP2, TIMP3, TIMP4
